Paper: PMC7805430 (part 2 of 4)
Gene lists read by software from the paper's tables and supplementary files (Rummagene). Names were converted to human gene symbols, whatever the organism studied; row order is not kept.

Column: 13073_2020_823_MOESM9_ESM.xlsx-G3_vs_G6_upDEGs-Table_S8_G3_vs_G6_upDEGs
Caption: Using patient cluster-specific DEGs as input (Additional file 2: Figure S7C, Additional file **9**)  Additional file 9: Table S8. Differential genes of groups G1-G6
Genes (792): ABCA13, ABCC4, ABCG2, ABHD5, ACKR1, ACP5, ACRBP, ACSL1, ACSL4, ACSS3, ADAM9, ADGRE2, ADGRG3, ADIPOR1, ADM, ADORA2A, ADORA2B, AGPAT2, AHR, AHSP, AK4, AKAP19, ALAS2, ALDH1A2, ALDH1L2, ALDOA, ALOX5, ALOX5AP, ALPK3, ALPL, AMFR, ANKRD9, ANLN, ANO5, ANOS1, ANXA1, ANXA3, AP2A1, APMAP, AQP1, AQP9, ARF4, ARG2, ARHGEF12, ARHGEF40, ASPH, ASPM, ATG3, ATP11B, ATP5F1E, ATP6V1D, B3GNT5, B4GALT5, B9D2, BAD, BAMBI, BASP1, BATF, BAZ1A, BCL2A1, BCL6, BEND7, BIRC2, BIRC5, BLVRB, BMAL2, BPGM, BPI, BRI3, BSG, BTBD19, BUB1, BUB1B, C17orf107, C1R, C1orf116, C1orf167, C1orf74, C5orf47, C6orf52, C8orf88, C9orf72, CA1, CA2, CA4, CACNA1E, CAMP, CAPN13, CAPZA1, CAPZA2, CARD16, CASP4, CASP5, CAV1, CAV2, CBS, CCDC121, CCDC13, CCDC71L, CCIN, CCNDBP1, CCNL1, CD14, CD151, CD177, CD274, CD55, CD59, CD63, CDC25A, CDC34, CDC42BPA, CDC6, CDCA5, CDK1, CDK2AP1, CDKN2B, CDKN2C, CDKN2D, CDKN3, CEACAM1, CEACAM8, CEBPB, CEBPD, CEBPE, CENPI, CENPU, CEP19, CFAP45, CHAC1, CHEK1, CHIT1, CHMP1B, CHPT1, CISD2, CITED2, CKAP4, CLEC11A, CLEC12A, CLEC1A, CLEC2B, CLEC4D, CLEC4E, CLIC1, CLIC2, CMAS, CMBL, CMTM5, CNEP1R1, CNIH4, CNPPD1, COL17A1, COL18A1, COL7A1, COX6B2, CPE, CPEB4, CR1, CR1L, CREB5, CREG1, CSNK2A3, CSRNP1, CST7, CSTA, CTBS, CTNNAL1, CTRC, CXCL1, CXCL8, CYBRD1, CYP1B1, CYP26C1, CYP27A1, CYP7A1, CYS1, CYSTM1, DAAM2, DACH1, DBN1, DCAF12, DCAF4L1, DCC, DCUN1D1, DDAH2, DDIAS, DGAT2, DHRS13, DIAPH3, DLGAP5, DNAJC6, DRAM1, DRC7, DSC2, DSE, DUSP1, DYSF, E2F1, EDNRB, EFCAB12, EFEMP2, EGLN1, EGR1, EGR3, EIF1, EIF1B, EIF2AK1, ELL2, ELOVL7, EPHB4, EPX, EREG, ERFE, ESCO2, ETS2, EVA1B, EVI2A, EXOC6, EXOSC4, F12, F2RL1, F3, F5, FAM110B, FAM151B, FAM174A, FAM209A, FAM209B, FAM20A, FAM89A, FAM8A1, FBXL13, FBXL19, FBXL5, FBXO9, FCAR, FCER1G, FCGR1A, FCGR2A, FCGR3B, FCHO2, FEM1C, FGD4, FGF8, FHIP2A, FHL2, FKBP5, FKBP8, FLOT1, FOLR3, FOS, FOSB, FOXO3, FPR1, FPR2, FRAT1, FRAT2, FRMD3, FSCN3, FSTL3, FTH1, FURIN, FZD5, G0S2, GABARAPL2, GABRR2, GADD45A, GADD45G, GALK1, GALNT14, GAPDH, GAREM1, GAS2L1, GAS6, GASK1B, GCA, GCLM, GCM1, GDE1, GDF9, GFI1B, GFOD2, GFUS, GGH, GID4, GK, GK3, GLA, GLDC, GLRX5, GLUL, GMPR, GNAQ, GNB2, GNG10, GNG11, GNG5, GP9, GPAT3, GPR146, GPR160, GPR17, GPR27, GPR84, GPX1, GRB10, GSPT1, GUCD1, GUK1, GYG1, GYPA, GYPB, GYPC, H1-5, H2AC11, H2AC12, H2AC13, H2AC16, H2AC20, H2AC4, H2AJ, H2BC11, H2BC14, H2BC17, H2BC21, H2BC26, H2BC3, H2BC4, H2BC7, H2BC8, H3C10, H3C2, H3C3, H3C8, H4C13, H4C6, HAGH, HBQ1, HCAR3, HDGF, HEBP1, HECW2, HIGD1A, HK3, HMGB2, HMMR, HNRNPH2, HOMER3, HORMAD1, HP, HPN, HPSE, HSD17B13, HSPA1B, HSPA6, HYAL2, HYCC2, ICAM4, ICAM5, IDI1, IER2, IER3, IFI30, IFIT1B, IFITM10, IFITM2, IFNGR1, IFRD1, IGF2BP2, IKBIP, IL18R1, IL18RAP, IL1B, IL1RAP, INHBA, INHBB, INSL3, IPMK, IRAK3, IRF2BPL, IRS2, ISCA1, ITGA1, ITGA2B, ITGA7, ITGB3, ITPRIP, IVNS1ABP, JAG1, JCHAIN, JSRP1, JUN, JUNB, KAZN, KBTBD7, KCNJ15, KCNJ2, KCNN3, KIAA0825, KIF11, KIFC3, KL, KLC3, KLF1, KLF4, KLF5, KLF6, KLHL2, KLHL8, KREMEN1, LAMTOR1, LAMTOR5, LAPTM4B, LASP1NB, LCN2, LEPR, LGALSL, LHFPL2, LILRA5, LILRA6, LIMK2, LIN7A, LIPH, LMNB1, LONRF3, LOXL1, LPCAT2, LRG1, LRP3, LRRC4, LSMEM1, LSMEM2, LTA4H, LTF, LY96, LYL1, M1AP, MAF1, MAFF, MAK, MAN1A1, MANSC1, MAOA, MAP2K3, MAP3K20, MAPK14, MARCHF2, MARCHF8, MARCKS, MATN1, MBNL3, MBOAT2, MCEMP1, MCTP1, MEF2B, MEGF9, MEIS1, MELK, METTL9, MGAM, MGAM2, MGST1, MICALL2, MIMS2, MINAR1, MISP3, MITF, MKRN1, MMD, MMP25, MMP8, MOSPD1, MPO, MPP1, MPZ, MS4A3, MSRB1, MSRB3, MTARC1, MTX1, MXD3, MXI1, MYBPC3, MYLK, MYO10, MZB1, NABP1, NAIP, NAMPT, NANS, NATD1, NCAPG, NCOA4, NDUFB3, NECAB1, NEIL3, NFE2, NFIL3, NFKBIA, NFKBIL1, NFKBIZ, NIBAN1, NLRC4, NLRP6, NMNAT2, NOL3, NOP10, NQO2, NR4A2, NRBF2, NRXN3, NUDT4, NXT2, OAZ1, OLFM4, OMG, OOSP3, OPLAH, OSBP2, OSBPL8, OSGIN2, OSM, P2RY12, P4HA2, PBX1, PCMT1, PCOLCE2, PCTP, PDE3A, PDE5A, PDSS1, PDZD8, PEAK3, PFKFB3, PGAP4, PGD, PGRMC1, PHKA1, PHTF1, PI3, PIERCE2, PIGC, PIM3, PINK1, PIP4K2A, PIP4P2, PITHD1, PKD1L3, PKHD1L1, PLAU, PLBD1, PLIN3, PLIN4, PLIN5, PLK3, PLK4, PLSCR2, PLSCR4, PLXNC1, PNP, PPBP, PPDPF, PPM1A, PPP1CB, PPP1R15A, PPP1R3B, PPP1R3D, PPP2R5B, PPP4R2, PRDX2, PRDX4, PRKAR2B, PROK2, PRRG4, PRSS36, PSTPIP2, PTCRA, PTEN, PTGS2, PYGL, PYGM, QPCT, RAB24, RAB2B, RAB31, RAB32, RAB33B, RAB43, RAB5IF, RAB6B, RABAC1, RAP1GAP, RBM38, RBM44, REM2, RETN, RGCC, RGS18, RGS2, RILP, RIOK3, RIPOR3, RMI1, RNASE2, RNASE3, RNASEK, RNF10, RNF11, RNF149, RNF152, RNF187, RNF217, ROPN1L, RP2, RPIA, RSPH14, RTN4, S100A12, S100A8, S100A9, SAMSN1, SAT1, SATB2, SBNO2, SCARF1, SCN1B, SCN9A, SDC1, SDCBP, SDCBP2, SEC62, SECTM1, SELENBP1, SELENOK, SELENOT, SELP, SEMA3B, SERPINB1, SERPINB2, SESN2, SF3B6, SFN, SGMS2, SH3BGRL2, SH3GLB1, SHCBP1, SHROOM4, SIAH2, SIGLEC5, SIPA1L2, SIRPD, SKA1, SKA3, SKAP2, SLC11A1, SLC14A1, SLC1A5, SLC22A16, SLC22A4, SLC25A37, SLC26A8, SLC2A1, SLC2A3, SLC2A5, SLC31A2, SLC37A3, SLC38A2, SLC40A1, SLC48A1, SLC49A4, SLC66A2, SLC6A19, SLC6A9, SLC7A11, SLC7A5, SLC8A1, SLITRK4, SLPI, SMARCD3, SMIM5, SMOX, SNX3, SOCS3, SOX6, SPDYA, SPOPL, SPTB, SPX, SRGN, SRPK1, ST6GALNAC3, STARD10, STEAP4, STK11, STMP1, STOM, STOX2, STX11, SUCNR1, SULT1B1, SVBP, SYCP2, TAFA2, TAL1, TCF3, TCN1, TDP2, TDRD9, TENM1, TFDP1, TFPI, TFR2, TG, TGFA, THBD, THBS1, TICRR, TIFA, TLCD4, TLR1, TLR10, TLR2, TLR4, TLR5, TLR8, TLR9, TMCC2, TMEM119, TMEM167A, TMEM170B, TMEM54, TMEM63B, TMEM91, TNFAIP6, TNFRSF12A, TNFRSF17, TOM1L1, TPST1, TREM1, TREML1, TREML2, TRIB1, TRIM58, TRIP13, TRIQK, TSPAN2, TSPAN5, TSPO, TTLL7, TUBB4B, TUBB6, TXN, TYMS, UBALD2, UBAP1, UBB, UBE2C, UBE2D1, UBE2H, UBE2J1, UBTD1, UBXN6, UGCG, UPP1, USP12, USP15, VAPA, VCF1, VEPH1, VNN1, VNN2, VPS9D1, WDFY3, WDR26, XK, YBX3, YOD1, YPEL5, ZDHHC2, ZFP36, ZNF117, ZNF222, ZNF267, ZNF281, ZNF354A, ZNF396, ZNF438, ZNF503, ZNF608, ZNF628, ZNF697, ZNF787

Column: 13073_2020_823_MOESM9_ESM.xlsx-G2_vs_G6_downDEGs-Table_S8_G2_vs_G6_downDEGs
Caption: Using patient cluster-specific DEGs as input (Additional file 2: Figure S7C, Additional file **9**)  Additional file 9: Table S8. Differential genes of groups G1-G6
Genes (1479): AARS2, AARSD1, ABCB1, ABCB4, ABCD2, ABCG2, ABHD1, ABI2, ABLIM1, ABLIM2, ABTB3, ACACB, ACAD11, ACCS, ACE, ACKR3, ACO1, ACOT11, ACP5, ACSL6, ACSM3, ACVR1C, ACVR2B, ACYP1, ADAM12, ADAM22, ADAM23, ADAM28, ADAMTS1, ADAMTS10, ADAMTS17, ADAMTS4, ADAMTS5, ADAMTS6, ADAT2, ADCK1, ADD2, ADGRA3, ADGRD1, ADGRG5, ADGRL1, ADHFE1, ADSL, ADSS1, AEBP1, AFF3, AFG2A, AGAP1, AGAP6, AGAP9, AGBL3, AGFG2, AGMAT, AGPAT5, AHDC1, AHI1, AJAP1, AK5, AKAP12, AKAP6, AKT3, ALDH1A1, ALDH5A1, ALKBH2, ALMS1, ALOX15, ALPK2, ALS2CL, AMER1, AMH, AMIGO1, AMOT, ANAPC1, ANGPTL6, ANK3, ANKEF1, ANKH, ANKK1, ANKRD23, ANKRD31, ANKRD36, ANKRD36B, ANKRD36C, ANKS3, ANKS6, ANO9, AP3M2, APBA1, APBA2, APBB1, ARHGAP10, ARHGAP32, ARHGAP33, ARHGEF10L, ARHGEF9, ARK2C, ARL10, ARL17B, ARL4C, ARMCX2, ARMCX5-GPRASP2, ARPIN, ARSJ, ARVCF, ASCC2, ASIC1, ASTN2, ATAT1, ATF7IP2, ATG9B, ATP10A, ATP13A4, ATP1B1, ATP6V0E2, ATP8A2, AUTS2, AXIN2, AZIN2, B3GALT2, B3GNT7, B4GAT1, BACE2, BACH2, BAG1, BANK1, BBOF1, BCAS4, BCKDHB, BCL11A, BCL11B, BCL2, BCL9L, BCS1L, BDH1, BEND4, BEX2, BEX5, BICD1, BICDL1, BIN1, BLK, BMERB1, BMPR1A, BNIP3, BNIP3L, BPHL, BRD3OS, BSPRY, BTLA, BTNL9, C10orf143, C12orf42, C13orf46, C14orf132, C15orf62, C17orf113, C19orf44, C1QTNF3, C1orf54, C2orf92, C4orf50, C5orf63, C9orf78, CA8, CABLES1, CABYR, CACNA1F, CACNA1I, CACNA2D2, CACNA2D3, CACNB4, CACNG6, CACNG8, CAMK2D, CAMK4, CAND2, CAPN14, CAPN5, CAPN8, CARD11, CARMIL1, CARMIL2, CARNS1, CASS4, CATSPER2, CBLB, CBR3, CCDC102B, CCDC120, CCDC136, CCDC14, CCDC141, CCDC152, CCDC157, CCDC171, CCDC183, CCDC81, CCDC85C, CCDC88C, CCDC89, CCL28, CCN3, CCNI2, CCR5, CCR6, CCR7, CCR9, CD160, CD19, CD1C, CD1E, CD2, CD200, CD200R1, CD22, CD247, CD27, CD28, CD3D, CD3E, CD3G, CD4, CD40LG, CD5, CD6, CD72, CD81, CD8A, CD8B, CD8B2, CD96, CDAN1, CDC25B, CDC50B, CDH2, CDH24, CDHR1, CDHR3, CDIN1, CDIP1, CDK10, CDK20, CDKN1C, CDON, CDR2, CDRT4, CELSR1, CELSR2, CELSR3, CENPK, CEP290, CEP72, CFAP298-TCP10L, CFAP44, CFAP97D2, CHCHD6, CHD1L, CHD3, CHD5, CHD6, CHDH, CHMP7, CHST10, CIITA, CIROZ, CLEC10A, CLEC17A, CLEC4F, CLIC5, CLMB, CLNK, CLSTN1, CLYBL, CMKLR1, CMSS1, CNFN, CNKSR2, CNNM2, CNNM3, CNR2, CNTNAP1, COCH, COL13A1, COL19A1, COL26A1, COL4A3, COL4A4, COL5A3, COL6A2, COLGALT2, COLQ, COQ10A, COQ6, CPA3, CPLANE1, CPNE7, CR2, CRB3, CRELD1, CRIM1, CRIP1, CRIP2, CRIP3, CROCC, CROCC2, CRTAM, CRYGS, CSF1R, CTLA4, CTSF, CTTNBP2, CUX2, CX3CR1, CXCR5, CXCR6, CYB5R5, CYP24A1, CYP2D6, CYP2J2, CYP2S1, CYP2U1, CYP4F22, CYSLTR2, DAB1, DBNDD1, DBP, DCAF12, DCAF4, DCDC1, DCHS1, DDR1, DDX11, DDX31, DEGS2, DEMA1, DENND11, DEPTOR, DET1, DGKA, DGKK, DHODH, DHRS3, DIP2C, DIS3L2, DLG2, DLG3, DLGAP3, DLL1, DMKN, DNAAF10, DNAH6, DNAI3, DNASE1L3, DNHD1, DOCK10, DOCK3, DOCK9, DPF3, DPP4, DPY19L2, DRC2, DSC1, DSCAML1, DSEL, DST, DTX3, DUSP14, DUSP2, DUSP4, DYNC2H1, DYNC2I1, DYRK2, DZIP3, EBF4, ECHDC2, EDAR, EDARADD, EEF2K, EEIG1, EFCAB13, EHMT2, ELAPOR2, ELOVL4, ELP2, EML5, EML6, ENAH, ENGASE, ENHO, ENO2, ENO3, ENOSF1, ENPP1, ENPP3, ENTPD2, EOMES, EPB41, EPB41L2, EPB42, EPHA1, EPHA4, EPHX2, EPM2A, ERBB2, ERI3, ESYT1, ETS1, EVL, EVPL, EXD2, EXD3, EXOG, EXOSC5, EXPH5, EZHIP, FAAH, FAAH2, FADS3, FAHD2A, FAHD2B, FAM110C, FAM117B, FAM120C, FAM153A, FAM161A, FAM169A, FAM171A1, FAM178B, FAM185A, FAM241B, FAM24B, FAM81A, FAN1, FARS2, FAT4, FBF1, FBLN2, FBLN5, FBLN7, FBXO15, FBXO25, FBXO31, FBXO32, FBXO44, FBXO7, FBXW8, FCER1A, FCER2, FCGBP, FCMR, FCRL1, FCRL2, FCRL3, FCRL5, FCRL6, FCRLA, FECH, FGF9, FGFBP2, FGFR2, FGFRL1, FIGNL2, FITM2, FLNB, FLT3LG, FLT4, FMNL3, FMO4, FNDC11, FOLR2, FOXO3B, FPR3, FRMPD3, FSBP, FTCDNL1, FTO, FXN, FXYD2, FXYD7, FYN, GAL3ST4, GALNT12, GALNT5, GALNT8, GALT, GAMT, GAREM2, GARRE1, GAS2, GATA1, GATA2, GATA3, GCAT, GCNT4, GCSAM, GCSH, GDF11, GDF7, GDPD5, GFPT2, GFRA2, GGA2, GGACT, GGT7, GIMAP5, GIPR, GLB1L3, GLIS3, GLS2, GNAO1, GOLGA6L9, GOLGA7B, GOLGA8A, GOLGA8B, GPA33, GPM6A, GPR15, GPR157, GPR162, GPR174, GPR18, GPR183, GPR20, GPR55, GPR68, GPR82, GPRASP1, GPRC5B, GPSM1, GRAP, GRIP1, GSDMB, GSDME, GSPT1, GSTA4, GSTM2, GVQW3, GYPA, GZMK, GZMM, H2BK1, HABP4, HADH, HAGHL, HAPLN3, HAVCR1, HCN3, HDAC9, HDC, HEATR9, HECTD2, HEG1, HEMGN, HEMK2, HEY1, HGH1, HHAT, HIP1R, HIVEP3, HKDC1, HLA-DMA, HLA-DMB, HLA-DOA, HLA-DOB, HLA-DPA1, HLA-DPB1, HLA-DQA1, HLA-DQA2, HLA-DQB1, HLA-DQB2, HLA-DRA, HLA-DRB1, HLA-DRB5, HNRNPA1L2, HOOK1, HPCAL4, HRH4, HRK, HS3ST1, HSF5, HSPA12A, HSPG2, HTR6, HTR7, HVCN1, HYDIN, HYKK, ICA1L, ICOS, ID3, IFFO2, IFT140, IFT172, IFT38, IGSF10, IGSF22, IGSF8, IGSF9B, IKZF2, IKZF3, IL11RA, IL12RB2, IL21R, IL23A, IL23R, IL2RA, IL2RB, IL5RA, IL7R, IMMP1L, IMMP2L, INMT, INPP4B, INPP5F, IQCK, IQSEC3, IRAK1BP1, ISM1, ITFG2, ITGA3, ITGA6, ITK, ITM2A, ITPR1, ITPR3, IVD, JADE3, JAG2, JMJD7, JMJD7-PLA2G4B, KANK3, KANTR, KAT14, KAT2A, KCNA3, KCNC3, KCNC4, KCND3, KCNG1, KCNMB4, KCNN4, KCNQ5, KCTD15, KCTD19, KCTD7, KDF1, KDM2B, KHDRBS2, KIAA1328, KIAA1671, KIF19, KIF5A, KIF5C, KIFC2, KISS1R, KLF12, KLF8, KLHDC1, KLHDC4, KLHL22, KLHL25, KLHL29, KLHL3, KLHL31, KLHL32, KLHL33, KLKB1, KLRB1, KLRC1, KLRG1, KLRK1, KMT2A, KNDC1, KNOP1, KRT1, KRT2, KRT5, KRT72, KRT73, KSR2, L1CAM, L3MBTL1, LAG3, LAMA2, LAMA5, LARGE2, LAT, LBH, LCK, LCN12, LDB2, LDHB, LDLRAD2, LDLRAP1, LEF1, LEKR1, LGALS9B, LGR6, LIG1, LILRA4, LIMA1, LIMCH1, LIN7B, LINGO2, LINGO4, LIPE, LLGL2, LMF1, LMLN, LMO7, LMTK3, LOC102724023, LPAR3, LPAR5, LRFN2, LRFN3, LRIG1, LRIT3, LRRC17, LRRC56, LRRC7, LRRN3, LTBP3, LTK, LUC7L, LY9, LYNX1, LYPD2, LYSMD4, LZTS3, MACROD1, MACROD2, MACROH2A2, MAD1L1, MAGEE1, MAL, MAMSTR, MAN1C1, MAP3K14, MAP3K9, MAP9, MARCHF9, MATK, MBLAC2, MBNL3, MCC, MCF2L, MCF2L2, MCOLN2, MCOLN3, MDN1, MECR, METTL16, METTL24, METTL27, METTL8, MGMT, MIA, MICAL3, MICU3, MID2, MISO1, MIX23, MKRN3, MKS1, MLLT3, MMP11, MMP28, MNAT1, MORC4, MORN3, MPP2, MPPED2, MPRIP, MRC2, MRM1, MRNIP, MRTFB, MS4A1, MS4A14, MS4A2, MSANTD2, MSI2, MTERF4, MTG1, MTMR8, MTR, MTRES1, MTSS1, MXRA8, MYBL1, MYCL, MYEF2, MYH3, MYL4, MYLK4, MYO16, MYO1E, N4BP3, NAB2, NAT10, NBEA, NBL1, NBPF1, NBPF15, NBPF20, NBPF8, NCALD, NCOR2, NCR3, NCR3LG1, NDRG2, NDUFA7, NEK10, NEK8, NELL2, NEO1, NEURL1, NEXMIF, NFATC2, NHEJ1, NHLRC4, NIBAN3, NINL, NIPAL3, NIT2, NKD1, NKPD1, NLE1, NLGN2, NLRC3, NMNAT3, NMT2, NOG, NOL6, NOP53, NOPCHAP1, NPAS2, NPHP1, NPIPA1, NPIPB11, NPIPB12, NPR2, NPTXR, NR1D1, NR1D2, NR3C2, NR4A1, NRCAM, NRXN2, NSG1, NSMF, NT5E, NTN4, NTNG1, NUBPL, NUP188, NUP210, NUP35, OBSCN, OCIAD2, OLFM1, OLFM2, OLIG2, OPTN, OR2L2, OR2L3, OR2L8, OR2T11, OR2W3, OSBP2, OSBPL10, OSBPL7, OSGEPL1, OTUD7A, OVGP1, OXNAD1, P2RY10, P3H2, P3H3, P3H4, P4HTM, PAIP2B, PAN2, PAOX, PAQR7, PAQR8, PARP15, PASK, PATJ, PATZ1, PAX5, PBX4, PCBP4, PCCA, PCDH1, PCED1A, PCED1B, PCNX2, PCOLCE, PCYOX1L, PDE6B, PDE7B, PDE9A, PDGFB, PDGFD, PDK2, PDZD2, PDZD4, PDZK1IP1, PEA15, PEBP4, PFAS, PFN2, PGAP3, PHC1, PHF10, PHLDB2, PHLDB3, PHLPP2, PHOSPHO2, PI16, PID1, PIEZO1, PIGL, PIGP, PIK3C2B, PIK3IP1, PIK3R3, PITHD1, PITPNC1, PITPNM2, PJVK, PKD1, PKIG, PLA2G2C, PLA2G7, PLAAT5, PLAC8L1, PLCG1, PLCH2, PLD4, PLEK2, PLEKHA1, PLEKHA7, PLEKHB1, PLEKHG5, PLEKHG7, PLEKHH2, PLPP1, PLVAP, PLXDC1, PLXNA1, PLXNA3, PLXNA4, PM20D1, PMEPA1, PMFBP1, PMP22, PNLDC1, PNMA3, PNPLA7, PODN, POLR1E, POLR3H, POLRMT, POU5F1B, POU6F1, PPAN, PPEF2, PPFIBP1, PPIAL4C, PPIAL4H, PPIP5K1, PPP1R16B, PPP1R17, PPP2R2B, PPT2, PRAG1, PRDM11, PRKCA, PRKCH, PRKCQ, PRKN, PRMT7, PROC, PROCR, PROX2, PRPF40B, PRR29, PRR4, PRR5, PRSS21, PRSS23, PRSS33, PRSS41, PRSS53, PRXL2A, PRXL2B, PSD, PSMF1, PSMG4, PSTK, PTCH1, PTGDR2, PTPDC1, PTPN13, PTPN20, PTPN4, PTPRG, PTPRS, PXMP4, PYHIN1, QSOX2, RAB11FIP3, RAB30, RAB40B, RABEP2, RAD51D, RAD52, RAG1, RAI1, RAPGEF3, RAPH1, RASA3, RASA4B, RASAL1, RASGRF2, RASGRP1, RASSF7, RAVER2, RBFA, RBFOX2, RBM19, RBM20, RCAN3, RDH13, RDH16, RFPL2, RFTN1, RGCC, RGMB, RGS12, RHEX, RHOH, RHPN1, RHPN2, RIC3, RIMBP3, RIMKLA, RNF125, RNF157, RNF212, RNF43, RNFT2, ROBO1, ROBO3, RORA, RORC, RPAIN, RPGRIP1L, RPIA, RPTOR, RRAS2, RSAD1, RTEL1, RTKN, RTL5, RTL6, RTN1, RTN4R, RTTN, RUNX3, S1PR2, SACK1E, SALL2, SAMD12, SAMD3, SARDH, SARM1, SASH1, SAXO2, SBK1, SCAI, SCART1, SCGB2B2, SCML1, SCNN1D, SDK2, SDR39U1, SDR42E1, SEC14L4, SEC31B, SEMA4C, SEMA4F, SEMA6C, SEPTIN1, SEPTIN8, SERGEF, SERINC5, SERPINH1, SETD6, SEZ6L, SFI1, SFMBT1, SFRP2, SFTPD, SFXN2, SGSM1, SH2D1A, SH3BP4, SH3D19, SH3YL1, SHISA4, SHISAL2A, SIDT1, SIGIRR, SIGLEC6, SIPA1L3, SIRPG, SIT1, SKAP1, SLAMF1, SLAMF6, SLC12A3, SLC14A1, SLC16A10, SLC17A3, SLC18A1, SLC18B1, SLC25A38, SLC25A39, SLC25A45, SLC26A1, SLC29A1, SLC29A2, SLC29A3, SLC2A4RG, SLC2A8, SLC30A4, SLC35F3, SLC35G2, SLC38A11, SLC45A3, SLC4A10, SLC4A3, SLC4A4, SLC4A7, SLC5A10, SLC5A2, SLC5A6, SLC60A1, SLC7A6, SLC9A7, SLC9B1, SLC9B2, SLFNL1, SMAD3, SMIM10L2A, SMIM33, SMIM35, SMKR1, SMN2, SMPD3, SMYD3, SMYD4, SMYD5, SNCA, SNED1, SNRPN, SNURF, SNX22, SNX9, SOBP, SORBS3, SOX12, SPAG16, SPAG8, SPATA25, SPATA6L, SPEF2, SPEG, SPIB, SPIN2B, SPIN3, SPN, SPNS3, SPOCK2, SPON1, SPRED1, SPTBN2, SPTLC3, SRGAP3, ST3GAL3, ST3GAL5, ST6GAL1, ST6GALNAC6, ST8SIA1, STARD9, STKLD1, STMN3, STRADB, STRBP, STXBP1, SUPT3H, SUSD4, SYBU, SYCE1, SYCP2L, SYN3, SYNE2, SYNE4, SYNGAP1, SYNPO, SYT17, SYTL2, TAFA1, TAGLN, TAMM41, TANGO6, TARBP1, TARS3, TAS2R10, TAS2R3, TAS2R4, TAS2R43, TAS2R5, TASP1, TBC1D10A, TBC1D19, TBC1D4, TBC1D9, TBCD, TC2N, TCEA3, TCEAL1, TCF7, TCL1A, TCP10L, TCTN1, TCTN2, TDRD1, TDRD12, TDRKH, TEF, TENM4, TENT5C, TESPA1, TET1, TGFB3, TGFBI, TGFBR3, THEM4, THEM5, THEM6, THEMIS, THOC3, TIAM1, TIFAB, TIGD3, TIGIT, TIMD4, TIPE1, TJP3, TLE2, TMC8, TMEM150A, TMEM161A, TMEM171, TMEM177, TMEM182, TMEM204, TMEM220, TMEM25, TMEM8B, TMIE, TMIGD2, TMOD1, TMPRSS13, TMPRSS3, TMSB15B, TNFRSF21, TNFRSF25, TNK1, TNR, TNS1, TOMM7, TOP1MT, TOP6BL, TP53I13, TPCN1, TPH1, TPPP, TPPP3, TRABD2A, TRAF1, TRAF4, TRAF5, TRAPPC6A, TRIB2, TRIM10, TRIM32, TRIM65, TRMT2B, TRMT44, TRPC1, TRPC3, TSEN2, TSEN54, TSNARE1, TSPAN5, TSPAN7, TSPEAR, TSPYL2, TSSK3, TTC12, TTC16, TTC24, TTC28, TTC3, TTC39C, TTC9, TTLL11, TTLL13, TTN, TUBB2A, TUBB4A, TUBGCP5, TUBGCP6, TULP3, TXK, TXNRD3, UBAP1L, UBASH3A, UBB, UBE2D4, UBE3D, UGT8, ULK2, UNC45B, URB1, URGCP, USP12, USP13, USP44, USP51, USP53, UST, VIPR1, VIPR2, VPREB3, VSIG1, WDR17, WDR27, WDR54, WDR86, WDR90, WNK3, WNT10B, WNT16, WNT3, WNT7A, WSCD2, WWOX, XCL1, XCL2, XKR6, XKR9, XKRX, XPNPEP2, YAE1, ZAP70, ZBTB25, ZBTB4, ZBTB42, ZBTB46, ZBTB5, ZC2HC1A, ZC3H12B, ZC3H12D, ZC4H2, ZCCHC18, ZDBF2, ZDHHC1, ZDHHC11B, ZDHHC14, ZDHHC15, ZFP2, ZFP37, ZFP64, ZFP82, ZFYVE28, ZFYVE9, ZIK1, ZMAT4, ZMYM3, ZNF112, ZNF135, ZNF154, ZNF157, ZNF19, ZNF202, ZNF229, ZNF239, ZNF275, ZNF280B, ZNF285, ZNF286A, ZNF287, ZNF30, ZNF311, ZNF331, ZNF337, ZNF354B, ZNF354C, ZNF382, ZNF391, ZNF404, ZNF416, ZNF420, ZNF433, ZNF439, ZNF461, ZNF48, ZNF483, ZNF485, ZNF502, ZNF512B, ZNF517, ZNF527, ZNF528, ZNF540, ZNF548, ZNF549, ZNF550, ZNF551, ZNF563, ZNF566, ZNF568, ZNF571, ZNF572, ZNF578, ZNF584, ZNF589, ZNF599, ZNF600, ZNF607, ZNF610, ZNF618, ZNF649, ZNF662, ZNF677, ZNF682, ZNF683, ZNF69, ZNF70, ZNF703, ZNF711, ZNF713, ZNF724, ZNF730, ZNF74, ZNF749, ZNF773, ZNF774, ZNF783, ZNF789, ZNF792, ZNF793, ZNF80, ZNF827, ZNF829, ZNF831, ZNF853, ZNF860, ZNF875, ZNF880, ZPBP2, ZSWIM5

Column: 13073_2020_823_MOESM9_ESM.xlsx-G5_vs_G6_upDEGs-Table_S8_G5_vs_G6_upDEGs
Caption: Using patient cluster-specific DEGs as input (Additional file 2: Figure S7C, Additional file **9**)  Additional file 9: Table S8. Differential genes of groups G1-G6
Genes (787): ABCC3, ABCC6, ABCD1, ABI3, ABLIM3, ABR, ABTB2, ACOXL, ACRBP, ACTA2, ACTB, ACTMAP, ACTN4, ACVRL1, ADA2, ADAM15, ADAM32, ADAMTSL4, ADAP2, ADCY4, ADGRA2, ADGRE1, ADGRE2, ADGRG3, ADM, ADORA2B, AGPAT1, AGRN, AGTRAP, AIFM3, AK4, ALDH1A2, ALDH1L2, ALDH3B1, ALDOA, ALOX5, ALPK3, ALPL, ANKDD1A, ANKRD34B, ANPEP, AP5B1, APOBEC3A, APOBEC3C, APOBR, AR, ARAP1, ARAP3, ARHGAP1, ARHGAP23, ARHGAP27, ARHGDIA, ARHGEF11, ARL8A, ARMC5, ARRB2, ARSA, ASGR1, ASGR2, ATF3, ATF5, ATF7, ATN1, ATP5F1D, AURKB, B4GALT5, BAHCC1, BAMBI, BATF, BATF2, BCL3, BCL6, BEND7, BICRA, BLOC1S3, C10orf105, C1QB, C1R, C1RL, C1orf226, C3AR1, C5AR1, CA12, CA4, CACNA1E, CADM4, CALHM2, CAMTA2, CAPN15, CARD9, CASZ1, CBFA2T3, CBX2, CC2D1A, CCDC87, CCDC97, CCR1, CCRL2, CD14, CD274, CD300E, CD68, CD74, CDA, CDC20, CDC25A, CDC42EP1, CDC42EP4, CDC6, CDCA3, CDCA5, CDCA8, CDK18, CDK2AP2, CDKN1A, CEACAM1, CEACAM3, CEACAM4, CEBPD, CEP295NL, CFAP251, CFAP58, CHERP, CHRNA2, CHST8, CIC, CIDEB, CIMAP1B, CITED4, CKLF-CMTM1, CLEC18A, CLEC1A, CLIP2, CLN3, CLPTM1, CLTCL1, CLU, CMIP, CMTM1, CMTM5, CNKSR1, CNN2, CNOT3, COL18A1, COL7A1, COL8A2, CPNE2, CPT1A, CRAT, CRISPLD2, CRTC2, CSF1, CSF2RB, CSF3R, CSK, CSTB, CTIF, CTRC, CTSA, CTSD, CUEDC1, CXCL1, CXCL16, CYB5R3, CYP4F3, DBN1, DCC, DDAH2, DENND1C, DERL3, DLC1, DLG4, DLGAP4, DLGAP5, DMRTC2, DNASE2, DOK3, DOT1L, DTL, DTX2, DYSF, E2F1, E2F8, ECE1, EFCAB12, EFHD2, EGFL7, EGR1, EGR3, EHD1, EIF4EBP1, EIF4EBP3, ELF4, EMILIN2, EMP1, ENG, EPHB2, EPHB3, EPHX1, EPN1, ERF, ESAM, ESPL1, ESPN, EVA1B, EVI5L, F5, FAM110B, FAM151B, FAM20A, FAM20C, FANCA, FASN, FBP1, FBRS, FBXO6, FCAR, FCER1G, FCGR1A, FCGR2A, FERMT3, FGD2, FGF8, FGR, FHOD1, FITM1, FKBPL, FLNA, FLOT2, FLT3LG, FMNL1, FOLR3, FOS, FOSB, FOSL2, FOXM1, FOXP4, FSTL3, FSTL4, FTH1, FURIN, G6PD, GAA, GAB2, GABRR2, GADD45B, GALK1, GALNT14, GAS2L1, GAS6, GBA1, GBP6, GDPD3, GFI1B, GINS1, GMIP, GNA15, GNAI2, GNAZ, GNB2, GP1BA, GP6, GP9, GPRC5C, GPRC5D, GPSM3, GRAMD1A, GRAMD1B, GREM1, GRINA, GRN, GTSE1, H1-5, H2AC12, H2AC13, H2AC14, H2AC16, H2AC18, H2AC25, H2AC4, H2BC13, H2BC14, H2BC15, H2BC17, H2BC18, H2BC21, H2BC6, H2BC7, H2BC9, H3C10, H3C11, H3C12, H3C2, H3C3, H3C7, H3C8, HCAR3, HCFC1, HELZ2, HFE, HJURP, HK3, HMGA1, HOMER3, HOOK2, HPN, HRH2, HSPA1B, HSPA6, HSPB1, ICAM1, IFI35, IFITM10, IFITM2, IFITM3, IHO1, IL17RA, IL1RN, IL27, INF2, INHBB, INSL3, INSYN2B, IQSEC2, IRF7, ITGAD, ITGAM, ITGAX, ITPK1, JAK3, JUN, JUNB, KAZN, KCNAB3, KCND1, KCNJ15, KCNMB1, KCNN3, KDM6B, KIAA0930, KIF18B, KIF20A, KIF24, KIF3C, KIFC1, KIFC3, KIR3DL1, KLF4, KLF5, KLHDC7B, KLHDC8B, KMT2B, KMT2D, KREMEN1, KRT7, KY, L1TD1, LBX2, LCN2, LDLR, LDLRAD3, LGALS3BP, LGALS9, LILRA5, LILRA6, LILRB1, LILRB2, LILRB3, LILRB4, LILRB5, LIMK1, LIMK2, LMNA, LMTK1, LOC102723475, LOXL3, LRFN1, LRG1, LRP1, LRP10, LRRC25, LRRC4, LTBR, LY6E, LY6G5C, LY6G6C, MAFB, MAFG, MAN2B1, MANSC1, MAP1A, MAP1LC3B2, MAP1S, MAP3K11, MAP3K6, MAP7D1, MAPRE3, MARCO, MARK2, MAZ, MBD6, MBOAT7, MCEMP1, MCOLN1, MECOM, MEF2B, MEFV, MEIS1, MELK, MERTK, MGAM2, MGLL, MGRN1, MICAL1, MICALL2, MIDN, MILR1, MINK1, MISP3, MKI67, MLLT1, MMP14, MMP17, MMP25, MOB3A, MOSPD3, MOV10, MPIG6B, MPL, MROH6, MSRB1, MT2A, MVB12A, MXD3, MYADM, MYBL2, MYBPC3, MYD88, MYL6B, MYL9, MYO10, MYO7B, MYOF, NACC1, NAPA, NBEAL2, NCAPH, NCF4, NCKAP5L, NCLN, NCOR2, NDOR1, NECTIN2, NFAM1, NFE2, NFIC, NHSL3, NIBAN2, NID1, NINJ1, NKIRAS2, NMNAT2, NOD2, NOL3, NOTCH1, NPIPB3, NPRL3, NR4A1, NRGN, NRM, NT5DC2, NT5DC4, NTNG2, NTSR1, OAF, OGFR, OOSP3, OPLAH, OPRL1, OR52K1, OR52K2, OSCAR, OSM, P2RX1, P4HA2, PADI2, PANX2, PAPPA2, PAQR4, PBK, PCP2, PCSK6, PCYT1B, PDCD1LG2, PDE1B, PDE4A, PDGFA, PDLIM7, PEAK3, PEAR1, PER1, PF4, PFKFB3, PGLYRP1, PHOSPHO1, PI3, PILRA, PIP5K1C, PKM, PKMYT1, PKN1, PLAGL2, PLAU, PLAUR, PLBD2, PLCB3, PLD3, PLEC, PLEKHM1, PLEKHN1, PLEKHO2, PLIN4, PLOD1, PLOD3, PLPPR2, PLXNB2, PML, PNKD, PNPLA1, PNPLA2, PNPLA6, POLR2A, POU2F2, POU5F1, PPDPF, PPP1R12C, PPP1R18, PPP6R1, PRAM1, PRKACA, PRKCD, PRKD2, PRMT2IP, PROK2, PROSER3, PRR12, PRR14, PRR7, PRRC2A, PRRG4, PTCH2, PTCRA, PTGIR, PTGS1, PTMS, PTPN18, PTPN6, PXN, PYCR1, PYGM, QPCTL, RAB11B, RAB24, RAC2, RAPSN, RARA, RASGRP4, RAVER1, RBCK1, RBM42, RBM47, RBPMS2, RCN3, REC8, RELA, RENBP, RETN, REXO1, RFX1, RFX2, RGS14, RHBDF2, RHOG, RIN1, RIN2, RIPOR1, RIPOR3, RMI2, RNASE1, RNASE2, RNF166, RNF208, RNF24, ROPN1L, RRAS, RRBP1, RRM2, RTN2, RUSC2, RXRA, S100A11, SAPCD2, SBNO2, SCAF1, SCAMP4, SCARF1, SCARF2, SCN1B, SCNN1A, SDC3, SEC14L5, SECTM1, SELENON, SELPLG, SEMA3B, SEMA4A, SEPTIN4, SERINC2, SERPINA1, SERPING1, SETD1A, SETD1B, SFN, SH2B2, SH2D3C, SH3BGRL3, SH3BP2, SH3PXD2B, SH3TC2, SHCBP1, SHISA5, SHKBP1, SHROOM4, SIDT2, SIGLEC16, SIGLEC5, SIGLEC9, SIGLECL1, SIRPA, SIRPB1, SIRT2, SKA1, SLC11A1, SLC19A1, SLC22A1, SLC26A6, SLC26A8, SLC27A1, SLC27A3, SLC2A14, SLC35D3, SLC38A12, SLC38A5, SLC48A1, SLC4A2, SLC5A9, SLC66A1, SLC6A12, SLC8A3, SLC9A1, SLPI, SMARCD3, SMIM1, SOCS1, SOCS3, SOFU1, SORCS2, SP2, SPACDR, SPARC, SPATA2L, SPC24, SPHK1, SPI1, SPNS1, SPOCD1, SPSB1, SRC, SREBF2, SRGAP1, SRGAP2, SSH3, STAB1, STARD10, STARD8, STAT2, STEAP3, STON2, STXBP2, SULT1A1, SYN2, TAP1, TAPBP, TBC1D2, TBKBP1, TBXA2R, TCAP, TCF7L2, TCIRG1, TCN2, TEAD3, TFE3, TGFB1, TGFB1I1, TGM1, THRB, TICAM1, TICAM2, TICRR, TIMM10, TIMP1, TIMP2, TLN1, TLR5, TLR9, TM9SF4, TMEM106A, TMEM115, TMEM119, TMEM121B, TMEM127, TMEM150B, TMEM184B, TMEM40, TMEM51, TMEM88, TMEM91, TMEM92, TNF, TNFRSF12A, TNFRSF1A, TNFSF12, TNK2, TNRC18, TNS3, TOM1, TOR2A, TOR4A, TP53I11, TPP1, TPX2, TREML1, TRIM9, TRPM2, TSC22D4, TSSK3, TTC7B, TTYH3, TYMP, TYMS, TYROBP, UBALD1, UBE2C, UBTD1, UHRF1, ULK1, UNC13D, UPK3B, USB1, VASP, VDR, VPS9D1, VSIG10L, VWA7, WAS, WIZ, XRCC1, ZBTB47, ZBTB7A, ZBTB7B, ZDHHC12, ZDHHC19, ZFP36, ZFP36L1, ZMIZ1, ZMYND15, ZNF213, ZNF296, ZNF316, ZNF319, ZNF341, ZNF385A, ZNF467, ZNF628, ZNF710, ZNF865, ZYX

Column: 13073_2020_823_MOESM9_ESM.xlsx-G5_vs_G6_downDEGs-Table_SX_G5_vs_G6_downDEGs
Caption: Using patient cluster-specific DEGs as input (Additional file 2: Figure S7C, Additional file **9**)  Additional file 9: Table S8. Differential genes of groups G1-G6
Genes (629): AASS, ABCA10, ABCA5, ABCB1, ABCB4, ABCD2, ABI2, ABLIM1, ACAD11, ACADM, ACSM1, ACVR2B, ADAM22, ADAM28, ADAMTS6, ADGRA3, ADPRM, ADTRP, AFG2A, AGMAT, AGPAT5, AHI1, AKAP7, ALDH7A1, ALG10B, AMIGO1, ANKRD26, ANKRD36, ANKRD36B, ANKRD36C, ANKRD39, ANKRD46, ARHGAP20, ARHGAP5, ARL4AP5, ARMC3, ARMCX5-GPRASP2, ASAH2, ASIC1, ASTN2, ATF7IP2, ATG5, ATL1, ATP8A2, B3GALT2, BDH2, BEND4, BET1, BIRC3, BMPR1A, BRWD1, BSPRY, BTBD8, BTLA, BTNL9, C10orf88, C11orf65, C12orf42, C14orf132, C16orf96, C19orf73, C1S, C2orf76, C2orf92, C5orf63, C6orf52, CACHD1, CAGE1, CAMK4, CARF, CASD1, CATSPERB, CAVIN4, CCDC102B, CCDC122, CCDC14, CCDC141, CCDC152, CCDC167, CCDC34, CCDC66, CCDC89, CCR6, CCR9, CD200, CD200R1, CD28, CD40LG, CD8B, CD96, CDHR3, CDIN1, CDNF, CEBPZ, CEP15, CEP290, CEP57, CEP70, CFAP298-TCP10L, CFAP36, CFAP44, CFAP68, CFAP97, CFAP97D2, CFH, CFL2, CHIC1, CHML, CHRFAM7A, CLEC20A, CLEC2D, CLIC5, CLYBL, CMSS1, CNKSR2, CNNM1, COBLL1, COL26A1, COL28A1, COL4A3, COLGALT2, COPS2, COX11, CPLANE1, CR2, CRYZ, CSMD1, CTNNA3, CWF19L2, CXCR6, CYP27B1, CYP2U1, DBF4, DCBLD2, DDHD2, DEPDC4, DEPDC7, DHDH, DLG2, DNAJC19, DNAJC25, DOCK3, DORIP1, DPH6, DPP4, DPY19L4, DSEL, DSP, DUSP2, DYNC2H1, DYRK2, DZIP3, E2F5, EEF1AKMT2, EFCAB13, EFHC2, EIF3E, ELAC1, ELAPOR2, ELFN2, ELOVL4, ELP2, EML5, ENPP2, ENPP4, EPHA4, EPHX2, EPN2, ESF1, ETAA1, EXOSC9, EXTL2, FA2H, FAAH2, FAM169A, FAM171A1, FAM24B, FAM3C, FANCL, FARP1, FASTKD2, FBXO15, FCER1A, FCRL2, FCRLA, FIGNL1, FKBP7, FOXO3B, FPGT-TNNI3K, FRA10AC1, FTCDNL1, FZD6, GALNT12, GCNT4, GCSH, GFPT2, GGCT, GLO1, GLS, GNPDA2, GNRH1, GOLGA6L4, GOLGA6L9, GOLGA8A, GOLGA8B, GPAM, GPHRB, GPR150, GPR174, GPR63, GPRC5B, GRPEL2, GTPBP8, GZMK, HABP4, HACE1, HEMK2, HES6, HILPDA, HKDC1, HLTF, HOOK1, HSF2, HTR6, ICE2, IFNG, IFT74, IFT80, IFT88, IGIP, IKZF2, IL23A, IL23R, IL4, IL7, IL7R, IMMP1L, IMMP2L, INPP4B, IQCH, IQSEC3, IRAK1BP1, ITGA6, ITM2A, JMY, KANTR, KBTBD12, KBTBD3, KBTBD8, KCNK17, KIAA1217, KIAA1328, KIF3A, KIF5C, KIF6, KIFAP3, KLF12, KLHDC7A, KLHL20, KLHL25, KLHL32, KLRB1, KLRG1, KPNA5, KRR1, KRT5, L3HYPDH, LAMA2, LDHB, LEKR1, LGMN, LMLN, LMO7, LNP1, LRBA, LRP2BP, LRRC49, LRRC75B, LRRN3, LRRTM2, LTK, LY9, LYSET, MATCAP2, MCC, MCEE, MCF2L2, MCMDC2, MCOLN2, MDGA1, MED7, METAP1D, METTL24, MGP, MID1, MID2, MIPEP, MKRN3, MNAT1, MORC4, MORN4, MPPED2, MRPL46, MRPS28, MRPS33, MSH2, MTARC2, MTBP, MTCP1, MTERF1, MTMR8, MTX3, MYBL1, MYEF2, MYOCOS, N4BP2, NAA30, NADK2, NAE1, NBEA, NBPF1, NCALD, NCKAP5, NECTIN3, NEIL2, NELL2, NEMP2, NIPAL4, NIPSNAP3B, NKIRAS1, NLRP7, NMT2, NOC3L, NOPCHAP1, NR1D2, NR3C2, NRCAM, NSUN6, NTN4, NUBPL, NUDT12, NUDT6, NUDT8, NUP37, ODF2L, OR2A7, OR3A1, OR3A2, ORC5, OTUD3, OTUD7A, OXNAD1, P2RY10, P3H3, PACRG, PAIP2B, PAK3, PARD6B, PATJ, PAWR, PCDHGA1, PCDHGA11, PCDHGA5, PCDHGA7, PCDHGB4, PDGFD, PDIK1L, PER3, PEX7, PFDN4, PFN2, PFN4, PGM3, PHF10, PIGK, PKIA, PLAG1, PLCB1, PLEKHA1, PLEKHG1, PLEKHH2, PLXDC1, PNMA6A, PNOC, POFUT3, POLR1E, POLR2M, POT1, POU5F1B, PPAT, PPIAL4C, PPIL6, PPM1J, PPP3CC, PRKACB, PRR29, PRSS35, PSMA8, PTCD3, PTPN20, PTPN4, PTPRG, RAB40AL, RANBP6, RASGRF2, RBAK, RBBP9, RBFA, RBMS3, RCAN3, REDIC1, RETREG1, RGS1, RGS5, RIC3, RLN2, RNF150, RNLS, ROR1, RORA, RPE, RRAS2, RTTN, RWDD3, SACS, SAMD12, SAMD3, SCAI, SCART1, SCML1, SDR42E1, SEMA4F, SERPINF2, SESN1, SFMBT1, SFRP5, SGCB, SGPP1, SH2D1A, SH3YL1, SHANK1, SHLD3, SKAP1, SLAIN1, SLC16A10, SLC25A36, SLC26A7, SLC30A4, SLC35F3, SLC41A2, SLC4A10, SLC4A7, SLC9B2, SMARCAD1, SMC1B, SMC6, SMYD3, SPATA18, SPEF2, SPIN3, STAMBPL1, STARD9, STAT4, STK31, STOX1, STRBP, SUGCT, SUPT3H, SVIP, SYDE2, SYTL2, TAF9B, TAFA1, TARBP1, TARS3, TAS2R19, TAS2R20, TAS2R30, TAS2R46, TASP1, TBC1D19, TBC1D32, TBC1D4, TC2N, TCEAL1, TDRD15, TDRD3, TEX10, TEX30, THAP9, THEMIS, THOC1, THUMPD2, TLCD3A, TLDC2, TMEM14A, TMEM161B, TMEM182, TMEM220, TMEM237, TMEM267, TMIE, TMSB4Y, TPRG1, TRABD2A, TRAT1, TRIM23, TRMT11, TRMT13, TRPC1, TSGA10, TSPAN6, TSPYL5, TTC12, TTC14, TTC3, TTN, TUBE1, TXNRD3, TYW3, UBA5, UBASH3A, UFSP1, ULBP3, UQCC6, URI1, USP12, USP13, USP44, USP53, UTP20, UTS2, VASH2, VPS13A, WASHC1, WDR36, WDR5B, WDR64, WDR75, WDR89, WFDC3, WNT10B, WRN, WWP1, XKRX, YAE1, YES1, ZBED8, ZBTB1, ZBTB10, ZBTB41, ZBTB5, ZCCHC4, ZDBF2, ZDHHC21, ZFP30, ZFP82, ZFYVE9, ZGRF1, ZIK1, ZMAT1, ZMAT4, ZNF10, ZNF124, ZNF138, ZNF14, ZNF146, ZNF17, ZNF181, ZNF226, ZNF239, ZNF248, ZNF257, ZNF283, ZNF287, ZNF30, ZNF302, ZNF32, ZNF322, ZNF33B, ZNF354C, ZNF391, ZNF416, ZNF418, ZNF420, ZNF432, ZNF441, ZNF442, ZNF443, ZNF470, ZNF483, ZNF484, ZNF491, ZNF502, ZNF519, ZNF525, ZNF529, ZNF540, ZNF547, ZNF549, ZNF550, ZNF563, ZNF566, ZNF568, ZNF572, ZNF573, ZNF582, ZNF594, ZNF599, ZNF614, ZNF615, ZNF649, ZNF66, ZNF670, ZNF678, ZNF680, ZNF681, ZNF704, ZNF711, ZNF737, ZNF793, ZNF829, ZNF84, ZNF850, ZNF880, ZNF91, ZNF92, ZSCAN12, ZSCAN26
